Source: Rummagene, which extracts columns of genes from supplementary tables. Genes are given as human symbols even where the study used another organism, and not in the table's order.

Genes (6): FGFR3, EZH2, ESR1, ERBB3, FGFR2, FGFR1
Column: JGH3-10-e70331-s001.pdf-0-ERBB2

Genes (20): AFP, MAPK1, GPT, TSC1, TP53, MYCN, PTEN, PMS2, PTCH1, NRAS, VEGFA, CTNNB1, ERBB2, TSC2, ARID1A, NF1, ALK, ATM, MLH1, FGFR3
Column: JGH3-10-e70331-s001.pdf-6-Variables

Genes (29): ERBB2, SMO, TSC2, VEGFA, PTEN, MYCN, NF1, TP53, MLH1, NRAS, ARID1A, CDK12, MAPK1, ALK, BRAF, SMARCB1, PTCH1, TSC1, NTRK3, PMS2, FGFR3, AFP, ATM, GPT, BRCA2, AR, CTNNB1, PDGFRA, RET
Column: JGH3-10-e70331-s001.pdf-7-Variables

Paper: PMC12748524
